Paper: PMC10713691
Gene lists read by software from the paper's tables and supplementary files (Rummagene). Names were converted to human gene symbols, whatever the organism studied; row order is not kept.

Column: 401_2023_Article_2654.nxml--Gene
Caption: revealed a unique genomic landscape compared to the other 450 conventional IDH-wildtype glioblastomas (Fig. **2**)  Comparison of oncogenic alteration frequency between "De novo replication repair deficient glioblastoma, IDH-wildtype" and conventional glioblastoma, IDH-wildtypeH3 K27H3 G34IDH1/2SETD2ARID2/ARID5BEP300/CREBBPBCOR/BCORL1TP53MDM2/4ATMTERT promoterTERTATRXPDGFRAFGFR3EGFRMETPTPN11KRAS/NRASNF1TSC1/2PIK3CAPIK3R1PTENCDK4CDKN2ARB1POLEMMR genes
Genes (18): ATM, ATRX, CDK4, CDKN2A, EGFR, FGFR3, MET, NF1, PDGFRA, PIK3CA, PIK3R1, POLE, PTEN, PTPN11, RB1, SETD2, TERT, TP53
